Paper: PMC3593211
Gene lists read by software from the paper's tables and supplementary files (Rummagene). Names were converted to human gene symbols, whatever the organism studied; row order is not kept.

Column: mmc1.pdf-0-Gene
Caption: Document S1. Figure S1, Figure S2, Figure S3, Figure S4, Figure S5, and Table S1
Genes (39): MRPS15 MRPL2 GRSF1 MRPS2 DAP3 HSPA9 ATP5PO HSD17B10 MRPS28 MRPL24 MRPL4 MRPL47 MRPS34 MRPS22 C1QBP MRPS7 MRPS31 MRPS25 TFAM MDH2 MRPL48 ACOT9 PNPT1 MRPL21 MRPL28 RPL14 ATP5F1B NME4 MRPL11 RPL28 DHX30 MRPS26 TRMT10C MRPS27 MRM3 HADHA HARS2 PTCD3 MTPAP

Column: mmc2.xls-NanoString-NanoString_CODESET_DETAILS
Caption: were used indifferently to express RNAi2 (data not shown). RNAi sequences are described in **Table S2**  Table S2. Related to the Experimental Procedures
Genes (19): MT-ND3 MT-CYB UQCRC2 MT-ND6 MT-ND2 ATP5F1C MT-ND4 MT-ATP8 MT-ND4L MT-CO1 MRPL12 HDAC1 DAP3 SDHB MT-ND5 NDUFA1 STOML2 MT-CO2 MT-ND1
